Source: Rummagene, which extracts columns of genes from supplementary tables. Genes are given as human symbols even where the study used another organism, and not in the table's order.

Genes (23): CYLD, OTULIN, TBXT, UCHL1, UCHL5, USP10, USP11, USP14, USP15, USP17L2, USP18, USP20, USP21, USP22, USP25, USP28, USP30, USP4, USP6, USP7, USP8, USP9X, ZRANB1
Column: 41573_2018_Article_BFnrd2017152.nxml--Process_Targeted
Caption: fewer toxicities than are seen with drugs targeting core proteasome catalytic function58. Indeed, VLX1570 (**Table 2**)  DUB inhibitors in development PowerPoint slidePSMD14UCHL1UCHL5 and USP14USP1USP2USP4USP7HBX41108 (shown right), HBX19818P5091 (shown right), P22077USP8USP9XUSP10 and USP13USP11USP14USP20USP30

Genes (12): PSMD14, UCHL1, USP1, USP11, USP14, USP2, USP20, USP30, USP4, USP7, USP8, USP9X
Column: 41573_2018_Article_BFnrd2017152.nxml--DUB

Paper: PMC7097658
